Gene lists read by software from the paper's tables and supplementary files (Rummagene). Names were converted to human gene symbols, whatever the organism studied; row order is not kept.

Genes (179): KDR, PDGFRB, CHRM5, ADORA2B, COL1A1, IFNLR1, EGFR, IFNA4, CHRM1, COL6A1, IFNA16, COL4A5, IFNA10, EPHA2, EPOR, ERBB2, SERPINC1, PLG, DRD5, PGF, MAPK11, IL2RA, VEGFA, TUBB4A, F2, TUBB8, HRH1, HTR7, ADRB1, TUBB2A, BDKRB2, HTR2C, PLAT, TNFRSF4, VEGFB, CCR5, TACR2, TLR9, COL1A2, TUBB1, ADRA1D, BTK, TNFSF13B, GHR, CHRM2, EDNRB, PARP2, PRKCA, GSK3B, COL6A6, IL4R, PRKCG, COL6A5, CCR4, ADRA1A, CYSLTR1, CASP12, TUBA1A, IL1B, ITGB7, CSF3R, MPL, RRM2, ADRB3, COL6A2, PPARA, FGR, HTR4, CD86, IL6R, SRC, INSR, IFNA14, GSK3A, HDAC2, HTR5A, TUBB3, LAMB4, IL17RA, CALCR, LCK, ITGA2B, IL1A, AGTR1, F9, PARP3, COL4A2, TUBA4A, IL12B, FGFR4, CXCR4, IL2RB, ROCK1, COL4A6, ERBB3, OXTR, ITGB3, TLR7, AVPR1A, RXRA, JAK1, FGB, PARP1, PDE1B, RBX1, TACR1, HTR6, TUBA1C, AVPR1B, MYH7B, PIK3CG, ITGAL, PIK3CD, PTGER1, FLT4, PTGS2, TUBA3E, TUBA1B, TYK2, PDE1C, F10, IFNA17, IL20, IFNA6, ITK, IL5RA, F5, IFNA13, HCK, IL1R1, EDNRA, FDPS, CDK6, KLKB1, IFNA1, PRKCZ, VEGFC, IFNAR1, FLT1, F2R, DRD1, IFNA8, CHRM3, TBXA2R, ITGA4, CALM1, HDAC1, COL4A4, F8, HTR2A, IFNA7, TUBB6, PTGER3, PTGFR, COL6A3, LYN, TUBB2B, IL3RA, HTR2B, TNFRSF8, ROCK2, FLT3, ADORA2A, ABL1, PDE1A, PPARG, FGFR3, HRH2, TUBB4B, IFNA5, ADRA1B, CD80, IFNAR2, IFNA21, TUBA3C, VDR, IL5, LHCGR, ADRB2
Column: f1000research-10-76722.nxml--Unnamed_0
Caption: predicted to be relevant in at least 10 of the 15 coronavirus comparisons ( **Table 3**)  Potential drug candidates for repurposing as antiviral prophylactics or therapeuticsIFNA1IFNA10IFNA13IFNA14IFNA16IFNA17IFNA21IFNA4IFNA5IFNA6IFNA7IFNA8IFNAR1IFNAR2IL12BIL1AIL1BCCR4CCR5CSF3RCXCR4EPORGHRIFNLR1IL17RAIL1R1IL20IL2RAIL2RBIL3RAIL4RIL5IL5RAIL6RMPLTNFRSF4TNFRSF8TNFSF13B

Genes (38): IL12B, IL6R, IL4R, IFNA8, IFNA6, TNFSF13B, TNFRSF8, IFNA5, IL5RA, IFNAR2, TNFRSF4, EPOR, CXCR4, IL20, IL3RA, IL2RA, IL1R1, CCR4, IL1B, MPL, IFNA4, IFNA1, GHR, IL2RB, IL1A, IFNA13, IFNA7, IL5, IFNA21, IFNAR1, IFNA10, IFNA14, IFNA17, IL17RA, IFNLR1, CCR5, IFNA16, CSF3R
Column: f1000research-10-76722.nxml--Target_Gene

Paper: PMC8607308
